Paper: PMC8799339
Source: Rummagene, which extracts columns of genes from supplementary tables. Genes are given as human symbols even where the study used another organism, and not in the table's order.

Column: BMRI2022-7759402.nxml--Targets
Caption: on the 47 IS targets. The information of these 47 targets is listed in **Table 2**  Information table of SHD targetsABCB1ABCC1ABCG2ALBALDH2ALOX15ALOX5APPBCL2CA1CA2CYP19A1CYP1A1CYP3A4DLG4EPHX2ESR1ESR2F3FABP4FOSGAMTHMGCRJUNKCND3KCNH2LCN2MAPK14MAPTMMP2MMP9NFE2L2NFKB1NOX4OPRM1PPARAPPARDPPARGPRKCAPTGESPTGS1PTGS2SLC18A2TERTTLR2TNKSTTR
Genes (47): CYP1A1, EPHX2, DLG4, KCND3, MAPT, NFE2L2, ESR1, ABCB1, MAPK14, TLR2, JUN, PTGES, PPARA, PTGS1, KCNH2, MMP9, HMGCR, SLC18A2, TERT, ALOX5, PPARD, BCL2, CYP3A4, F3, PRKCA, CYP19A1, ALOX15, ALDH2, ABCG2, TTR, GAMT, ALB, TNKS, PPARG, NFKB1, CA1, ESR2, LCN2, OPRM1, APP, FOS, FABP4, PTGS2, MMP2, ABCC1, CA2, NOX4

Column: 7759402.f1.docx-0-Targets
Caption: Supplementary materials 1. According to the steps described in Method 1 in Section 1.2, the importance values of all nodes in the PPI network of IS disease are calculated. Supplementary materials 2 Supporting material 2 is the data of 147 active ingredients in the TCM compound obtained after screening by ADMET  Click here for additional data file
Genes (841): HOMER2, DUSP1, ACOT4, KRT18, RETN, ANK1, NNMT, PRKD1, CCL5, APOC3, RTN4, CLDN5, PTGER2, AKT1S1, SLC44A2, CDC5L, UMOD, RELA, ATF3, IER2, SLC18A2, NQO1, ACE2, HCRT, BCL2, CDH13, FADS2, MRAS, CD69, CA1, TCN2, ADIPOQ, AGXT2, EFNB2, MYLK, SLC12A3, HIF1A, KIF26B, PLPP3, CYP4A11, SLC12A2, PLA2G2A, HAVCR1, CEACAM1, ESR1, PECAM1, EZH2, CKMT1A, VEGFD, PRKCE, SERPINB2, HDAC4, DENR, CSF3, BDKRB1, EPHA4, ABCA1, WRN, CCR2, SST, CD40LG, CASP1, HLA-G, SEMA3E, FGB, SQSTM1, CTNNB1, RUVBL2, CARD8, SELPLG, CYP2B6, STAT4, PADI4, TBXA2R, KL, MMD, NEFL, MAPK3, HGF, STIP1, DDIT4, OCLN, GRIN2C, KNG1, IER3, CACNB3, TRPM2, CYP2C8, SERPINC1, STAT5B, SMAD3, CDK6, ALOX15, CXCL8, TIPE2, TNFRSF11A, F8, TLR4, NPPB, NFE2L2, HLA-DQB1, GDF15, LGALS1, ITGA4, LTA4H, MZB1, PPARA, TNFSF4, EIF5A, DEFB4A, SCN2A, PLA2G6, CACNB2, PDE11A, IL16, GP6, CYP4F2, CYP2J2, PATJ, ADA2, AQP4, CYP11B2, TRIM2, CHRNA1, EGLN1, TNFRSF1A, TGM2, TERT, LDLR, C3, FADS1, OPRM1, SCN5A, HLA-DRB1, CENPK, EDN2, COL18A1, LIF, SAA2, SREBF1, IL5, SHH, PRKCH, MSR1, PDGFC, STAT5A, PPBP, NTF3, ABCG1, EDNRA, CACNA1F, TBXAS1, RNF146, SLC12A1, ACAA1, APOB, FGG, HABP2, TRPC6, TRPV3, CALM1, EPHX2, TNFSF10, CYP3A5, VIM, MANF, PARP1, IL10RB, AGTR1, PLA2G15, PANX1, APOE, DLG4, IL17A, PSRC1, CTLA4, SLC6A2, PLIN1, GRIN2B, GP1BA, HMGCR, CKMT2, XBP1, TRIB1, CDKN2B, ECE1, EDN1, GATA1, NOS3, SERPINA3, ALOX5, TGFA, CYP3A4, CYBA, CD83, ABCC6, MMRN1, G6PD, ANGPT2, CDKN2C, DECR1, CYP2C9, GRIN2A, ITM2B, FABP4, PITX2, DEFB1, TP53, CALR, ACOT7, RGS1, SOD2, SLC7A11, MASP2, MYBPC3, IL10, TNF, PDGFRB, LEP, AHSG, TACR3, VASP, TFPI2, MMP1, IL37, GJA1, ABCD1, SERPINI1, VKORC1, FGF2, NKX2-5, APP, NR1H3, SELENOS, PTGIS, SAA1, FBN1, ADRA1D, TRPA1, CDC42, PTGS2, HSF1, FAF1, SLC19A1, NGF, NOS1, GUCY1A2, BCL2L11, BECN1, ADRB2, ADCYAP1, GNAS, CIITA, PDGFD, GRM2, NES, PPP1R15A, P2RY12, NOTCH1, ITGB2, CCNL1, CKM, AGER, GNRHR, RNF213, TAAR1, MAPT, TNKS, NPY, CD4, SETD2, CA2, IL15, PARK7, KCND3, ADAMTS7, NF1, C5, SMARCA4, PGF, MAPK10, CAT, EIF2AK3, IL18R1, HSPA1B, GPI, TRPV1, WNK3, NR3C2, PTGIR, ELN, F7, FOS, HYOU1, ACTA2, CFH, APOM, PRKCA, BRCA2, MMP3, GRIN1, CX3CL1, CCR5, RENBP, TIMP1, TRAF6, PDE3A, HMOX1, ERCC4, MMP12, OGG1, IL18, JCHAIN, GSS, CD36, PDE4D, F12, CKB, DAPK1, IFNG, PRKCD, GHRH, CCL2, GCLC, SDC1, CACNA1I, STAT3, HTR7, PTPRG, ALDH1L1, HLA-B, CD34, HTR2A, CXCR4, FOXO3, TXN, PIK3R1, IFNAR2, ALOX12, EGR1, CSF2, SPTBN5, MAFB, LAMP2, ANXA1, RUNX1, PLA2G7, MMP10, NCS1, IL4R, ALB, IL1B, LGALS3, CACNA1A, TNFSF14, RNASE3, FOXP3, IL7R, NR4A1, GSK3B, TNFRSF12A, CX3CR1, ROCK2, ACHE, GGCX, PMF1-BGLAP, GSTO1, PDE10A, MPO, APOA1, JUNB, PDE4DIP, UGT1A1, SLC8A1, PC, THBD, TRPM8, MOG, SPP1, IL20, MBL2, SELL, P2RY1, GABBR2, HDAC9, OPRK1, NGFR, MAP3K5, PSMA6, F11, APLN, COX8A, GRN, PAPPA, HCAR2, GCH1, ACYP2, GPR37, HBB, PROS1, BRAP, SRF, PSMB9, C3AR1, BDNF, ICAM1, CDKN1A, ADA, APOH, GATA3, APOL1, IL4, OSM, NOX4, TREM2, PPARGC1A, FBLN1, THBS1, SREBF2, AGT, ALDH1A2, ACTG1, HPSE, ABCG2, RTN4R, TLR3, IRAK4, TNNI3, NPAS4, IL1RN, PIK3CB, SLC6A8, SERPINF2, DAB1, COL3A1, TGFBR2, PLG, NPC1, NRG1, OLR1, MVK, B2M, CYP2C19, CACNB1, ACACA, SGK1, CD28, LIMK1, ANGPT1, SERPINA5, SIRT6, CACNB4, FGF1, SRR, TRPM6, SCG2, BSG, ADM, MMAB, GPX3, SYK, KCNIP4, RTEL1, PLAT, SLCO1B1, UCHL1, LCN2, FGA, ITGA2, GH1, AGTR2, IL6R, SERPINE1, NTF4, ADRA1B, PRPF8, SOD3, ANPEP, TIMP2, ESR2, SIRT3, VEGFB, F3, COL4A2, HP, IL10RA, AKT1, ADRA1A, SELE, ABO, TP63, CD14, SIRT1, CYP24A1, MMP7, HTR1F, TET2, MMP9, ABCC1, HTRA2, DUSP2, CYP19A1, ADRA2C, BIRC5, KCNJ11, MIF, LRG1, SOX2, ALDH2, CXCL2, NFKB1, CHI3L1, HOMER1, PTGES, PROCR, DKK1, MFAP5, GADD45A, IGFBP3, CACNG1, PRKG1, SPHK2, HSPG2, IL33, MYH11, FGFR4, SH2B3, NFKBIA, KCNQ1, NTN1, FGFR1, IRS1, DOCK7, MAPK14, NTNG1, F10, PINK1, TFPI, PIK3CG, PMF1, KIF16B, ENG, GADD45B, G0S2, CXCL1, IFNB1, CD163, F2R, BDKRB2, HTR1A, LPL, ABCC8, JAK2, LTC4S, LRP6, KALRN, FMO3, CRP, IL2, DNM1L, F9, VDR, TLR8, TLR2, TNFRSF1B, APOD, IL33R, LTA, SLC6A4, CHD3, ABCG8, PON1, MADD, PPARG, ATM, CETP, LOX, CHIT1, ABCC3, TNFAIP3, DVL1, TGFB1, NOS2, EDNRB, CYP1A1, HSPB1, MDM2, KLK1, NFKBIZ, IL1A, GAL, PDGFRA, PROZ, XRCC1, EPO, PROC, VIP, COMT, PLAA, LRRC8A, SLC1A2, DUOX2, LIN28B, BTG2, INSR, HTR2C, APOA5, ZFP36, DUOX1, CARTPT, PLAU, COX5A, CD74, CELSR2, CST3, ENO2, UCP2, GLA, NR4A2, ZEB1, MDK, ILF3, SELP, HTR1B, ADRB1, KDR, TLR7, P2RX4, FCN1, IGF1R, DLD, DPP4, CPB2, TRPM7, CRHR1, VCAM1, BRCA1, NETO1, GAMT, HAMP, NDUFC2, ALOX5AP, CACNA1B, FOLH1, KLF2, ACVRL1, HFE, NR1I2, TNFSF12, ANGPTL4, MAPK1, PDE5A, CHRNA4, ANGPTL3, MAPK8, HTR2B, ADORA1, ITGB3, LOXL1, MAT2A, TSPAN33, ACTB, SLC9A1, NPR3, CACNA1S, ADIPOR2, CXCL12, KCNH2, ADAMTS13, FCGR3B, CTSL, ACSS2, S100A9, SNCA, COX7A2L, MTAP, NOTCH3, ACD, MMP2, IL9, BARD1, GJA4, PTGS1, PIK3CA, CELSR1, CASP7, EDN3, CTSG, CDK5, LPA, PTEN, STK39, CACNA1C, PKD1, SORT1, ITGA2B, ADORA2A, ARSA, UBQLN1, ATF4, CCS, TTR, GPT, P2RX7, DLL4, TNFSF11, NR3C1, HSPA1A, TNFRSF17, F13A1, BAK1, GAP43, HMGB1, CCL11, CYP2E1, IL13, HDAC1, ZFHX3, CALU, TEK, A2M, RBP4, MTOR, PTX3, GFAP, ACP5, HTR3A, F2, CDKN3, TRPV4, PRDX5, ARHGEF10, EPAS1, CYP2D6, IGF1, CASP3, ATF6, SERPINF1, CBS, MMP8, ATG7, GNB3, VWF, RIPK1, ABCD2, TNFRSF9, GRIA2, GPX1, MTR, CYP2R1, S100B, TGFB2, ABCB1, ADRA2A, RAC1, ACE, CD40, LGMN, HBA1, ZNF208, SIRT2, REN, FCGR2A, VEGFA, NAMPT, NLRP3, TRH, SLC5A2, ADD1, AVP, KCNJ3, GSTM1, PRKAA1, ETS1, HSPA4, MAP2K4, ZC3H12A, IRAK1, AR, RARRES2, PPARD, LLGL2, VTN, COL4A1, TGFBR1, KCNE2, PCSK9, HSPB2, F5, ADAMTS4, TRAF3, HNF1A, TLR5, CAV1, IL6, TSPYL6, MTHFR, SHC1, PTHLH, PTPRD, TGFB3, UGCG, AQP1, APLNR, USF1, ARG1, HADHA, LRP1, ADAM17, AOC3, ASIC3, SLC6A3, GRIK2, CDKN2A, PPIG, CASP8, HSPA12B, PRKAR1A, FLG, GRM1, SON, IL21, TNFRSF11B, SMN1, KCNJ1, NPPA, WNK1, TAC1, HTR1D, SERPINE2, ATXN2, LEPR, PLA2G1B, JUN, CACNA1D, CXCL16, GCG, MTRR, EEF1A1, ADRA2B, SOCS1
